Paper: PMC12313560
Gene lists read by software from the paper's tables and supplementary files (Rummagene). Names were converted to human gene symbols, whatever the organism studied; row order is not kept.

Column: Table1.docx-0-Gene
Genes (6): CCL2, GAPDH, IL6, LRPAP1, NTSR1, SEMA4A
